Paper: PMC10794506
Source: Rummagene, which extracts columns of genes from supplementary tables. Genes are given as human symbols even where the study used another organism, and not in the table's order.

Column: Table5.DOCX-0-Gene
Genes (30): APEX1, BDNF, CCL2, CCL4, CCR2, CCR5, CX3CL1, CX3CR1, CXCL1, CXCL12, CXCL13, CXCR2, CXCR5, CYBB, GFAP, IL10, IL13, IL18, IL2, IL4, IL6, IRF5, IRF8, MMP9, NLRP3, P2RX4, SOD1, TLR7, TNFRSF1A, TSPO

Column: Table3.DOCX-0-Marker
Genes (8): CCL4, CX3CR1, GFAP, IL6, IRF5, IRF8, NLRP3, SOD1

Column: Table4.DOCX-0-Marker
Genes (12): CCR5, CX3CL1, CX3CR1, CXCL12, GFAP, IL18, IL6, IRF5, IRF8, NLRP3, SOD1, TNFRSF1A
